Gene lists read by software from the paper's tables and supplementary files (Rummagene). Names were converted to human gene symbols, whatever the organism studied; row order is not kept.

Genes (1768): CABP2, CCDC198, TBC1D3G, FGL2, ICAM4, INSL6, SPON1, NCOA6, LILRA4, KRTAP19-6, TG, LCN10, FNDC1, ARHGAP27, SALL4, CACNA1E, OR4D9, TMEM244, TNFSF11, MYH6, SLFN14, CDYL, C16orf78, TNFSF4, MSH6, SULT1A4, SFTPD, AKR1C4, SLC5A7, SPMIP8, RAB36, FOXN1, CPA6, CIB4, NRSN1, OR51V1, SNTB1, CRLF1, MARCKSL1, ITGAL, TRPV2, CXCR2, C20orf203, PRR23C, PRSS33, PHYHIP, TAAR8, AK3, PRKAG3, TBC1D3H, LACRT, CD300LB, CCR5, KLF16, DPH7, GUCA2B, ARHGAP24, GFRAL, WFIKKN2, IFRD1, TBC1D26, ECT2L, KRT80, OR6Q1, FIGLA, GHRHR, MS4A13, SCGB1C1, CALHM4, CCDC110, OR10H1, SPATA31F1, ERC2, KRT74, DEGS1, CD40, CLRN2, PANK1, PLEKHN1, CARD11, FABP1, CLDN17, KRT6B, NLRP5, RNF4, PCDHA9, SH2D1B, DDC, BPIFA1, VNN1, ATP10B, KRT2, GALK1, SPRR3, CLCNKB, MYH2, DMBT1, CTSG, SLC25A47, CBLN4, APOBEC2, NCF4, C16orf96, IBSP, OR52E4, DCST2, PTH, OPALIN, OR52E2, DISC1, CDKL2, HELZ, UGT1A7, LRRC10, FCGBP, KIF5A, RTP1, OR12D2, EYA1, RBM8A, OR5M8, VSTM4, YPEL4, TMPRSS3, MOGAT2, SLC67A1, AOC1, S100P, NFIX, PRAMEF1, SNX11, DYNAP, PRG3, ASB16, OR7G3, PRR23E, INSL4, TFF2, ODAPH, OR1D5, OR6F1, SERPINA3, OR5P3, HNF4A, CCL28, C1orf87, ADAM7, OR6V1, SULT1C3, DRC11L, KRTAP23-1, TBCB, FAM3D, LRRC56, COL11A1, OR10K2, IDI2, ADIRF, DNAJB12, KLK12, GRAP, ADAMTS17, RFPL1, PRAMEF2, UNC93A, SEMA3B, LELP1, OR2T29, NME5, SPP2, MYO1F, CLEC5A, MLXIP, OR2G2, KRTAP4-4, BTNL9, CLNK, CACNG5, FAM90A23, CFAP90, IL31, PDHA2, OR1C1, LRTM2, SEM1, SLC22A25, C3orf22, CRYGA, AIMP1, MRPS22, CGAS, DMRT3, SEMG1, ACTBL2, TREH, NKX2-6, ZAR1, PLA1A, ZNF541, VWA7, RBBP8NL, KRT8, SLC35F3, LSMEM2, NAT2, LTBP3, HOXA3, KRTAP4-2, GCNT7, CP, TRAF3IP3, IL17D, KRTAP12-3, NLRP8, ADCY7, PRAMEF4, HRG, GNG8, OR6C65, VN1R3, ALPP, GP2, SPATA31A7, HLA-DOB, FCRL1, OR2T12, SPINK8, IL20RB, FGF6, SIGLEC8, OR52R1, INPP1, GLT6D1, EPS8L1, UGT1A10, ZNF679, TSGA13, TAT, TMEM181, OR2F1, ACTR6, KRABD2, MSC, POSTN, OR10H4, ADAMTSL2, PLEKHA7, MEF2A, AP2A2, ADGRE1, CCL17, PDE6H, TRIM49, MRGPRX1, CCL15, SLC7A5, TBC1D13, OR5D18, GPRIN2, SLC17A4, PLD1, SPATA31D1, BOLA2, CNBD2, OR4D1, IPCEF1, XIRP2, OR5H14, GPX6, OR2A12, LGALS9C, IQCN, LANCL2, RIPK1, CD1E, IAPP, VSIG2, KRTAP11-1, OR2A25, C20orf173, IFNL3, LCN9, SLC10A6, MGAM, CYREN, OR10A7, CCNI2, CYP2C19, CRYAA, TSSK2, AQP12A, SAMD12, APOBEC1, SLC5A4, ABHD5, HRAS, TUBA3C, UGT1A5, INS, PDE10A, SLC10A1, REC114, FUT6, KRT26, C6orf132, NLRP13, MFAP5, PIWIL2, FGF19, REEP3, FEV, SLAMF9, PLSCR4, POMC, CCL26, SPRR4, UGT2B28, CCR10, LILRA1, FAM90A22, NKX2-5, CCL23, OR5D13, USP32, CRYGC, AMY2A, SARDH, LGSN, KALRN, SCHIP1, TMPRSS11A, GPA33, ATP6V0A4, KRT19, SLC24A5, TPM1, PAX4, SMIM2, PSMD1, ZFP57, CRYBA4, TBC1D3B, SLC45A2, OPN5, OR2F2, KRTAP19-7, GRIP1, C4BPB, PPP1R3A, ADGRA1, MUC5B, BDKRB2, PRSS3, TM4SF1, PDCD4, OR13A1, TWIST1, TP53TG3C, AOAH, DMTN, RETNLB, FCRL5, KCNK17, MYOM3, PLEKHD1, OR5B12, TEKT3, LZTFL1, SMIM1, EPS8L3, KRTAP9-3, SPAAR, CYSLTR2, CCL11, KRTAP27-1, TLR5, SPATA21, EPHX3, HMGA1, FAM135B, CCDC54, LXN, STOML3, OR6B2, LGI4, TNS2, RHOBTB1, DSPP, NBPF4, C10orf71, PTPN7, CACNG3, IGSF10, C10orf90, INPP4B, ADH1B, CFAP95, CA14, CLEC19A, KLK14, ADRB3, MIER2, SULT1C2, IGFBPL1, SIGLEC7, ADAMTS5, MYO6, TECR, NR3C1, RNASE6, CTAGE15, ARL3, MTRR, LY6K, IL36B, SPATA31H1, MMP9, GJC1, PEX11G, FBP2, LRPAP1, AFF3, USP17L7, OR4C46, APOA1, BCL7C, ANKRD1, MS4A5, OR4K13, OR10K1, GSDMA, FBXW12, KRT32, GJA5, METTL21C, DUSP29, TMEM9, CD300LD, GPR32, NEUROD2, UNC5C, EDDM3A, IL2RA, HOXC4, OR1D2, SLC38A2, ANO4, OR2Z1, IL36A, MS4A1, AMN, KRTAP9-4, SIGLEC12, RHBG, ACSM5, LGALS8, MT1E, KRTAP13-1, PRSS37, PLA2G2A, CLEC3A, C1orf226, GREM2, TPPP2, CD48, ANXA1, IGSF5, SPATA31A6, NOTCH4, MYH7B, OR6C74, ITGAM, ALG1L2, REG3G, NFYB, CD109, MASP1, CAV3, MUC6, HORMAD2, OR2M7, MARVELD2, ADH1C, LPAR5, NHLH1, DEFB105B, GBA3, ZNF217, METRNL, C1QTNF3, GGTLC2, HCAR1, CCN5, APBA2, GSTO2, SLC23A1, WDR72, AGAP6, PRR21, S100A3, CCNP, CHRM1, TTLL2, CEACAM19, OR6K2, OR13G1, KRTAP6-1, TAAR1, KRTAP13-2, SLC36A3, B3GALT2, GAPT, KIR3DL3, ZNF358, GABRR2, FSHB, ERFE, MAP3K5, CAPSL, ALPI, DSCAML1, GRM6, SRGN, PRNP, IQCJ, CD101, SLC15A2, PIK3R6, HOXA9, RPGRIP1, C7orf33, ATP4A, OR4X1, RGMA, PRAMEF11, PTPN20, TMEM229A, TEX44, OR6B3, NACA2, GPR42, PHYHD1, OR2T1, GPX5, PEAR1, DPP10, TMEM121, CD5, OR6C1, ANGPT1, STAP1, XCR1, VIL1, OR6C75, MDFI, ANKRD30A, OCSTAMP, ASTL, PEAK3, IGSF11, SPRING1, CFDP1, MX2, LRIT2, KRT82, SLC22A12, DEFB116, LST1, BTNL8, GRIK1, CACNG1, MAT1A, APCDD1, KRTAP10-8, OR2J2, DEFB106B, OR10H3, HMCES, KRT79, UGT2B10, CCDC60, WNT10A, KLRC2, BSPH1, MIOX, TMPRSS4, OR6C6, KRT73, PKLR, TPM3, IGFL1, DEFB1, TMEM174, ZBBX, TAS2R20, CNTN6, RHOA, CTSK, OR2L8, HTR3D, CDHR4, TIMM22, OR51G2, PRSS38, FAM90A14, SGPP2, KRT7, CYP2B6, ITGAE, ALLC, MAG, CFAP141, IL11, NLRP3, AHSP, DSG2, OR2C1, PI16, APOF, MTFR1L, TAAR2, FRG2, MSMB, CLRN3, ELP3, OR5AU1, CYTL1, KRT86, ZNF280B, KRTAP10-11, RNF19A, HLA-DQB2, ATP8A2, CCL22, CXCL14, AQP1, FRMD1, PCDHGC4, GFM1, TDRD15, SARS2, APCS, LRIT1, GINS2, TAAR9, KCNS1, GPR15, PTPN6, LTA, FAM180B, TNFRSF25, DCANP1, CPA4, CMPK2, PDYN, TNPO2, OR6K3, MTURN, CEACAM4, GBP3, OR5K3, TSPAN16, PXDNL, INPP5J, KCNJ13, TSPAN32, ANGPTL5, POLD2, H1-8, SLC22A10, OR6C2, KRT20, OR2T5, TPO, OR11A1, PRR20A, CALHM1, TRH, DEFB115, FOLR1, SH3BGRL3, CPT1A, OR5I1, NLRP4, PABPC1, FAM107A, SIRPG, SLC16A14, IFI44L, LEUTX, ANO1, ADAM18, CGA, OR7D4, KRTAP5-2, SHD, BTLA, DNAH3, USP17L2, SEMG2, UGT1A9, PTTG2, BANF2, ZNF883, FDCSP, CRHBP, FBXO24, KRTAP12-1, TERB2, ISX, DCST1, DEPP1, HSD11B1, FSCN1, EDN3, ZNF831, OR6T1, PDILT, IL40, CHID1, BNIP5, TRHDE, CELF3, AQP4, AGBL1, CLEC17A, MEST, C2orf66, BSND, KRTAP5-8, C5orf63, IL23R, FNTA, HTN1, LOC102724197, LYN, CD8B2, CD33, FAM180A, OR56A1, SERPINA1, TBX10, KRT33A, TAS1R2, TMEM132D, UBA7, MUC2, CAMK2A, PLBD1, TCAP, PRM1, FAM228A, OR10C1, HIPK4, CCR4, SLPI, FAM181A, FAM110D, COX8C, PTCHD3, SLCO1B3, GGTLC1, IYD, FRG2B, TREM2, ASB10, LPA, SCGB1D4, SPN, SLAMF7, KRTAP10-4, SPART, B3GALNT1, MAB21L3, FAM209B, CTAGE6, PRR29, COL22A1, HSD17B1, BHLHE22, CLIP3, DEFB113, TNFRSF8, CEP164, MTMR7, C13orf42, TSTD1, CYP27C1, ZFP2, RPL10L, GYPE, CDON, CHP2, KLRB1, FKBP11, SPACA7, IL22RA1, KRT34, LFNG, DEFB4B, VN1R4, PRSS58, SLC17A7, ATP6V1G3, FOSB, GPR148, TRIM51G, CYP4F2, KCNK16, MROH2A, C6orf15, ADAMTS4, LRRTM2, CYP3A43, F2RL3, BHMT2, TEF, TMEM40, CDRT15L2, KRT27, OR4Q3, GPR75-ASB3, OR1K1, GUCY2C, SDR9C7, LCP2, KRTAP5-4, ITIH1, TSSK1B, GPR88, TREML2, DLK2, TENT5A, AQP10, TNS1, CLDN15, SNX20, PLA2G10, UGT1A8, FAM3B, AEBP2, PDE6A, CNTLN, SHROOM3, MTSS1, SOHLH1, EBF2, HERC3, OR52N2, GPR84, ACSM6, CPLX4, HOXB5, DNALI1, UCN2, POTEM, MBL2, BTBD16, FER, TNR, CRP, KRTAP22-2, GPR152, CEACAM3, TC2N, PLEKHF1, KIR3DL2, CCDC172, OR4M1, GPR61, MAS1L, SRSF12, CHD2, TXNRD1, SLC6A9, RNASE9, ADAMTSL3, NAGK, NKAIN2, KIR3DL1, B3GALT1, CACNA2D4, KIF25, TMPRSS11F, TMEM238L, OR13J1, OR5H2, DEFA1, SCGB3A2, FBN3, BPIFB2, CNEP1R1, STEAP4, OR51Q1, COL1A2, GABRP, SERPINB13, DYRK4, ZNF273, S100A8, ZBTB18, PGA4, RAX, CYP3A4, REG1A, LGI1, KCNH1, S100A10, KRT1, CXCL13, TMEM213, MRPL41, POTEI, OR2A14, AKAP19, SFRP2, MLC1, COLEC10, WFDC12, OR1F1, ERRFI1, SPMAP2, SLC25A52, DSC3, KLK3, RSPH14, IQCF6, OR2T8, UBQLNL, GAPDH, AKR1C3, GAST, RAB12, TNNI1, ZNF611, OR51M1, GABRG3, SPMIP11, CELA3B, CSNK2A3, FCAR, TNN, ITM2C, DBH, MYO7A, OR5V1, NLRP9, C10orf95, AHSG, OR2Y1, DLK1, SVOP, IFNA13, EPM2A, OR10A3, BRD7, TBC1D10A, NOS1AP, MDGA1, ADAM32, WNT3A, BCAT1, DGKQ, LBH, MRGPRX2, PATE1, LRG1, RNASE3, KRTAP19-3, KRTAP9-8, CD6, NTRK1, CD209, RASL12, MYO18B, POTEF, CSF1, MYOG, FLT3, CD1A, MORC1, RNF17, OR51I1, PKD1L2, LRRC61, MC2R, SLCO6A1, B3GNT3, OR7A10, FGD2, HOPX, S100A4, DRICH1, COPZ2, NXPH2, ENPP7, ZBTB47, SERPINA5, SPX, DEFB105A, ZIC4, OR8B12, C19orf33, IL3, TOX3, DHRS9, NFKBID, ALOX15B, SOWAHB, NIBAN2, BAIAP2L2, LY6G6D, KANK4, CD300C, MROH7, GOLGA8T, GAL3ST2, ZBED6, IL9, OXCT2, KRTAP19-5, CXCL10, TBC1D3C, HNRNPCL2, DEFA4, CYP17A1, CXCL9, TLDC2, SPATS1, GRAMD2B, OR52I2, HOXD9, POTEE, PCDHB13, MAS1, KRTAP19-8, CPA1, OR10H2, OR6Y1, NDUFA12, MRPL3, HSF4, TRAPPC3L, PDE6C, CLC, DEFB104B, ASB4, BPIFB3, CHRNA2, SLURP1, SNTG2, CNGB1, SYMPK, CER1, CST8, KRTAP5-6, ANO2, PTPRC, CSTL1, ASB18, GPR142, SPRR2B, ASRGL1, SPEM2, OR8K1, GRM4, RDH5, UBTFL1, ZBTB46, SLAMF1, NAMPT, ADGRE2, OR1S1, SMOC1, NUP210, MOSMO, GUCA1C, FFAR3, IQCF1, TMEM176B, SLC9A2, OR5AN1, SEMA4C, MAP7, ZMAT4, IZUMO4, SH2D2A, ANKRD60, ZIC1, CYP2C8, SLC13A4, SLC15A3, ADORA2A, CRCT1, RGS22, KYNU, SPOCD1, DNAJC5G, OR2B11, TSHB, PICALM, COPS9, CFHR4, OR4B1, PLD6, CFAP61, USP17L1, CLEC4C, OR6C4, IQCJ-SCHIP1, XCL2, OR9I1, SPATA3, KRT14, DEFA3, ABCA8, CLEC2A, FAAP100, RSPH9, OR5P2, LGALS12, STPG1, GRM7, ST8SIA6, PMS2, NKIRAS2, CDKN1B, GRIP2, HOXA7, HEXB, ERGIC1, UBXN11, CCL14, TOGARAM2, C1orf146, SPINK6, TINAG, PDZD9, SERPINA11, BAMBI, TRPM5, NMRAL1, KLHDC7A, SLAMF8, LOXHD1, NPY4R, OR4E2, BPIFB6, KCNH5, TMEM190, OR1M1, MFAP4, KLK1, TIMP3, ALKBH7, KCNK6, TSPO2, IL17F, IL22, KRT35, PTCH2, DSC2, HSPB7, CD3E, TNP1, CCL1, TSPYL5, RNF111, OR3A1, KCNAB3, TMEM39B, ATP6V1B1, HCST, ANTXRL, ACKR1, F12, WFDC8, NQO2, TBATA, FAM24A, PROM2, MAEL, OR5H6, PLAAT4, SLC7A2, PDXK, USP17L3, CEP85L, MPEG1, VAMP2, FAM170B, FCRL3, KRT78, RSRC1, EPHA2, PRDM7, CSHL1, PNLIP, EFNA4, TFF3, AASDHPPT, HOXB4, CST9L, IL25, H4C13, SERPINA6, GADD45A, CHST15, LAYN, OR12D3, CAVIN2, OR11L1, S100A5, RGPD8, MT1M, DEFA5, C4orf17, FAM90A8, CFAP157, DRC1, ZSCAN5B, MYT1L, C5orf46, EPOR, IRF8, NME8, AMY1B, VWA1, CYP3A5, BRSK1, HRC, TRARG1, CASR, SYNE1, MC5R, SSTR5, CCL4L2, GJA10, OR8B4, TAGLN, LRRC73, GPR15LG, ILDR1, MS4A4E, ST8SIA1, CCDC27, OR6C70, ANXA9, OR2B3, LSP1, TDRP, PTCHD4, FAM90A10, SESTD1, LRRN4, OR7D2, OR51B5, LRP1B, PLVAP, KIR2DL3, AMPD1, MEP1A, HAS2, KRTAP10-6, RHBDL2, KRT6C, LRRC2, TRIM54, AMBP, FAT2, OR8A1, SPATA12, OR5K4, WDR1, PLG, GRM1, PAQR8, MS4A8, ABCA9, DEFA1B, PLEKHJ1, ABCB1, IFIT1B, SPATA31G1, PAPSS2, OTOR, C10orf120, P2RY13, DEFB134, LDHC, NGEF, CFAP161, IGFN1, NPIPB5, GALNT5, FAM193A, COL3A1, RTL1, PRAMEF12, HSD17B13, GPHB5, DEFA6, LCE5A, PLEKHG1, SGK2, POM121L12, KCTD15, SPMIP9, ABCB5, DPRX, APOL6, GALNT14, ITGBL1, CDX2, DEFB119, RIMKLB, KCNE2, SERPINB12, ANKRD40CL, BLID, ANKK1, NINJ1, SLC35G2, OR4F15, ATP13A5, SCGB1D1, CRTAM, TBC1D3, SLC6A12, OR10G7, ZNF474, OR2T3, CCL4, FKBP1C, CRYZL1, CELSR1, ADAD1, SLA, DACT2, GIMAP7, SLC22A2, KIF2B, AADAC, NCR2, DLX6, PPP1R17, RPL22, CCL27, ZP4, FCGR3B, COX7B2, OR52H1, FAM216B, PRR23A, GZMB, PAPOLA, ZNF641, TPD52L3, BCL2L10, OR1S2, NPAS1, SUN1, IL2, SLC2A7, ACSBG1, SLC9C2, DPEP2, LMAN1L, OR14A16, PKD1L3, CAMKV, AKR1B15, THAP3, IRX3, NR4A1, OR5C1, TLX1, TAS2R9, PADI1, BPIFA2, CLEC10A, OR52B4, OR10H5, ABCG5, AMT, OR4K1, GATA6, CD53, MYH1, DEFB104A, CTLA4, DES, APOL3, PTPRN2, DEFB106A, ALDH1A2, SPDYE4, NLRP11, TTC24, TAS2R40, SIGLEC11, OR56A4, MFRP, C20orf141, PXDC1, CLEC4D, KLHL41, AIF1L, KRT33B, OR2H1, COG5, PRIMA1, PRDM11, TMEM192, LYZL4, IGDCC4, LRRN2, HNRNPCL1, AADACL3, SLC25A51, GPR37L1, FLI1, OR10A5, TEX55, UGT2A3, RGS21, CDK5RAP3, CALML5, RNF215, CSF2RB, MEDAG, WNT4, MGST2, ERG, CAMP, CELA2B, IGFBP1, OR2AJ1, EFCAB3, KIAA1671, NPBWR1, BPIFA3, OR5M1, ENTPD3, AVP, IL17A, INIP, RESP18, PDZK1IP1, LDLRAD3, GSX2, KRT40, BDH1, EDDM3B, PGAP3, SPATA31A3, CD34, CDC50B, KRTAP12-2, KIR2DS4, TMT1A, DPPA5, INSRR, C16orf54, MROH5, LAMB4, TCF7, ZNF583, PRAMEF20, EOMES, EDARADD, LPCAT2, COL24A1, ZEB1, CYP8B1, CABP5, OR7C2, PAX3, ABCA12, ZDHHC21, CASP1, H2BC12L, PSMA8, TVP23A, LCTL, CYP4F12, GPR31, AP1G2, OR56A3, LDB2, TP53AIP1, TXNDC2, OR5AC2, NRN1L, RECK, CHIA, ZNF98, GLYAT, KNDC1, S100Z, KRTAP26-1, MMD2, KLF17, AMER3, SPINK9, GLYATL3, PNLIPRP1, FSHR, NAA11, CST11, SPATA31C1, TTC12, OR2L2, TMC8, MEOX2, MYBPC3, NYNRIN, LARGE2, KRTAP15-1, LILRB2, ACOXL, SERPINA4, OR2T11, ADCK5, C1QTNF5, ST8SIA5, OTOF, TTC9, IQCF2, CRNKL1, CD14, HTR3C, SYTL1, EDN2, KRTAP6-3, CD2, USP30, DLGAP2, SPRR2D, KRTAP10-7, PLCH1, SIM1, NT5DC3, CSPG4, SLCO1C1, ADAMTS12, SHB, RDH13, MSX1, IFNGR2, GJB6, SEPTIN4, PADI3, NUTM2F, ZNF730, ADIPOQ, GLTPD2, KRT222, OR5AP2, FFAR1, GCM1, ARHGEF4, INSL5, USP29, COL8A2, OBP2B, OR51B6, OR14I1, ZNF835, ANGPTL1, CPA5, PSORS1C1, CCDC80, KRT76, OR2AG2, FCGR3A, EFNA3, KLRD1, DCLK1, APOC3, CASP5, PPEF2, CEACAM16, OR7G2, KRT84, KRT83, PTPRE, EML1, KRT37, C6orf118, SLC4A3, CARD16, WDR49, SLC22A6, TEX36, HHIP, FGF10, PDE1A, PRR5L, ABCC6, CABCOCO1, KRTAP2-2, TMEM207, PRAMEF13, RHEX, DEFB135, FAM194C, STMN2, PLCZ1, CNDP1, CCDC8, OR6X1, SMOC2, KRTAP10-12, FAM170A, KIR2DL4, HOXC10, PATE3, CD1B, OR8B2, OLFML1, TMEM278, RD3, ATP6V0D1, LRRTM4, SHOX2, NUPR1, ZBP1, KCNU1, CES4A, ZIM3, CLDN14, KIF26A, KRTAP2-4, STAT6, C22orf31, UGT1A3, NMUR2, OR6C68, ACTL7B, ADAMDEC1, KRT28, PRPH2, LCN2, BNC1, GK3, PKHD1L1, FXYD7, CYP1A2, CDH8, OR14J1, KIAA1958, C1orf198, GOLGA6L2, GML, DEFB128, SH2D3C, RNASE12, GNAT3, CLEC12B, PCK2, CCM2L, EXOC3L2, PTX4, OBP2A, MRGPRX3, OR4D5, H1-3, MPL, TRIM42, ENTHD1, OAS1, MUC17, IFNA7, CCL18, GEMIN4, BFSP2, LRTM1, OR10G8, RFPL4A, OR2G6, KRTAP19-2, TMEM209, ITGAD, GPR20, DYTN, MLNR, OR52B2, FRMPD2, KRTAP4-12, USP17L29, HNF1B, GUCY1B1, C22orf15, SLC5A9, PRSS56, PAX5, CYP11B1, DEFB136, CMTM5, SUN5, SERPINA12, CENPS-CORT, REN, SEMA7A, OR6M1, SP9, SUSD1, SLC5A8, TMEM225, ALPG, RGSL1, ADAMTS19, TMPRSS11B, KRTAP5-9, PPIAL4D, DEFB127, DNAJB5, PLAC9, LALBA, IFITM10, KLHL6, CCNG2, THBS1, OVCH1, ANP32D, TSPAN8, TLR2, INMT, CLP1, IQSEC3, KRTAP19-4, MCUB, OR5M9, PRSS55, CAPN12, HOXA6, GCC1, RNF186, RNF148, WNT8A, RUNX3, CXCL8, INS-IGF2, TAC1, SACK1E, CAPN9, OR4X2, GUCA2A, RAB25, TRIM64C, PLA2G6, TNFAIP8, NPAP1, PDE9A, SMIM21, MPPED1, IGFBP3, LAMB3, ZNF648, CD300LF, BTN3A3, SIRPB2, FAM184A, SLC9A4, TRIML1, PPP1R2B, NCAM2
Column: mmc2.xlsx-DMR_unique_MnSCvshADF-symbol
Caption: methylation regions (DMRs) among somatic groups also identify their unique epigenetic profile (Figure 1M, **Table S1**)  Table S1. Identification of Somatic Cell Populations Specific DMRs (Methylation Signatures) and of Specific Regulated Genes (Expression Signature), Related to Figures 1 and 2For differential methylation analysis of MSC, BM-MSCs, and hADFs, table contains sheets with significant DMRs exclusive of each comparison as long as sheets with significant DMRs shared in different comparisons. For differential Gene expression analysis of MSC, BM-MSCs, and hADFs, table contains sheets with significant genes exclusive of each comparison as long as sheets with significant genes shared in different comparisons

Genes (479): C1QB, COG2, PTRH1, CLYBL, ADGRL4, KRTAP10-2, CDK4, ZRANB1, KLK8, AGO2, SGK1, BRD3OS, ASAH2, ADH4, TMEM72, PRDM16, MEX3B, HGD, SKAP2, SPIC, AXIN2, FNDC11, F3, KREMEN2, SACK1A, GNAI1, POLR2J, ASF1A, LILRB3, NCOR2, ACMSD, PBOV1, FBP1, TXLNB, WDR81, ZNF516, LGALS9B, AQP7, CD274, TXNRD2, ARID3A, CCDC13, UGT2B7, SLC10A4, LAPTM4B, SLITRK6, FGR, GUCA1A, HLA-DQA1, ARHGAP23, LCK, GFRA2, GAD1, CORT, TTLL8, SSMEM1, ADAMTSL1, COX7A1, ITIH4, XRCC3, KBTBD2, DAO, SYT15, TNNI3, IKZF4, ALOX12B, VWC2L, LCP1, INAFM1, TRIM13, CXCR5, KRTAP5-11, ITIH3, CHCHD10, HID1, SLC6A13, CPA2, TAGAP, STPG2, C12orf71, SDC3, CIRBP, SPATA32, TRAF3IP2, SIX2, SYNE3, HOXC5, CALCRL, COQ8B, WNT5A, DEFB107A, OR8D1, DRD4, ZPLD1, GINS3, TCP11, CYLC2, CAPZB, ECM2, SUCNR1, HSD17B14, CIMIP1, ARL11, ZNF483, OR1N1, AOPEP, TMEM61, ENO1, GAL, FPR3, LILRA6, IGFALS, PLA2G4C, LENEP, METTL6, FOXD4L6, SLC34A3, TRIM55, NFAT5, GLP2R, FAM174B, BGLAP, KCNK2, NES, MAPK8, WFDC10A, TXK, CROT, SLC27A3, FBXO2, TMEM51, SPEG, PF4V1, FBXL22, KLK9, KCNA7, MAMDC2, CCKAR, APBB1IP, SCNN1D, PRND, CPED1, DTX1, TRAT1, LRCOL1, CORO2A, KLRF1, HOXC9, ISOC1, UTF1, PRL, PADI4, HCRTR2, FZD7, SCGB1D2, FREM2, HKDC1, KLHL42, SAA4, LMTK3, ZDHHC11, PACRG, SMR3A, PNMA8B, COL15A1, KLHDC9, KHSRP, EIF3CL, PLA2G2C, MMP10, CYP27B1, TMEM92, PIGR, EEIG1, TAGLN3, FYCO1, FOXD1, CSN2, HHATL, DAPP1, TTR, IGFBP7, SBK2, MYF5, SSTR3, ENTPD2, KRT10, LONRF2, HOXD13, OR5D14, PLA2G3, SCN7A, EPB41L4B, KCNIP4, WT1, FOXF2, TNFRSF19, PSD3, MS4A18, RIMBP3C, ZNF683, DMGDH, GPHA2, KIRREL2, TACSTD2, STX11, SALL1, OR4D10, OR2T4, MYZAP, MTUS1, NBEA, CD9, PLOD2, ASB15, GPR171, ISG20, ANKS1B, TRHR, TRABD2B, WFDC1, TULP2, TBX2, DYDC2, UCN, HOXB8, CCDC68, PLIN1, PSG2, PROZ, ODAD1, BDKRB1, SUB1, DSG3, DEFB4A, FOXL1, CFB, FPR2, ARHGAP9, ACP5, HK1, MYLK, SLC48A1, EXOC3L4, GARIN1B, CCL24, THSD7A, EVA1C, TRIM72, MMP23B, CSN1S1, CSRNP3, NAT8, ANKS6, ZP2, CCL19, ACSS1, SLC24A4, LY6G5B, MSTN, CDCP1, ARHGDIA, SIGLEC9, SIM2, DMRT1, SREBF1, HUNK, PROSER2, OR5B17, HLA-DQB1, MLPH, ATP1A2, MDGA2, OR4N5, PSPN, GUCY1A1, GRIK5, GYPC, TRMT61A, OSR2, OR5B3, OR4A16, HTN3, SRARP, MYBPH, PRR27, KRT17, GSTT4, AREG, PALLD, DPM2, PTHLH, C1QA, TFAP2C, ARHGAP35, HLA-F, GIGYF1, ESR1, SLC30A4, TCIRG1, AGMO, IL5RA, ABLIM1, MYF6, RTP3, EMB, SOX15, GZMA, PRSS8, ESM1, FAM171A2, SSBP3, FGF22, NEK6, TMEM167B, SPSB3, ITPKA, TM4SF18, FGFBP1, PRSS54, CCL3, AOC2, MISFA, TMEM132B, TGM2, MANSC4, FOXD4L3, RBPMS, NRGN, PIGQ, STK3, MXRA8, OR8J1, SMIM20, KCNA2, S100A7, TAS2R19, SSBP4, PRPH, LRRC3B, CASP4, DNLZ, FCRLA, KLK10, PVALB, JAZF1, STATH, LEFTY2, CRYBA1, DYNLT5, UPK1B, CKMT1A, EHF, GRM3, RASSF3, SYNPR, PPP3R2, RAP1A, VMO1, TCL1B, CCDC167, PRDM1, TXNDC9, TRIM21, TFAP2B, OR5M10, CYP7A1, ANGPT4, ACSM2A, SLC22A8, PRRT1, OR4C6, ZG16, RNF133, CD22, SFRP1, OVGP1, RTP4, ABHD3, HCN2, C4orf51, OR1L3, CNNM1, HAO2, OR4K14, SLC22A24, MME, RBM24, LPO, XDH, KLF2, CHRNB3, CARNS1, NHLRC4, HPGDS, SELL, PITX1, SLC25A25, NLK, ODAM, SERPINB11, ASB14, RHBDL1, TSHZ3, S1PR3, PLEKHG4, TBX4, METTL24, SERPINA2, SAXO4, MAP4K4, BATF, CFAP92, HOXC11, HCLS1, NUP210L, SGCG, C8orf74, ANKRD65, ADCY3, NPIPB11, LAD1, C9orf152, CSF1R, SELENOP, SLC35A1, CREB5, SPAG11B, RRM2, YPEL5, CR2, CTBP1, CLEC2B, RRAD, THRA, GZMK, IL15RA, PLEKHG5, OR2D2, RANBP3L, GOLGA1, CHRNA6, RIMBP3, MMP3, GADD45G, PMP2, JPH2, SLC1A2, LHCGR, ABRA, IFITM2, MMP8, ARHGEF7, ISLR, PTPN22, FSTL5, SMTNL2, RASIP1, FERMT3, DNMT3L, PLEKHA4, CRIP2, HOATZ, SIT1, ASB2, OR8G5, FAP, PPP2CB, CX3CR1, GPR78, VAC14, LAMA4, AZU1, POP4, RNF212B, CDH13, SFMBT2, KCNIP1, S100B
Column: mmc2.xlsx-DMR_unique_MnSCvsBMMSC-symbol

Genes (1026): MYO7B, TREM1, FABP7, CACNA1I, CLRN1, CABLES1, RSPH6A, CAPZA3, SLCO1B1, PIP, GRAMD1B, UNC13C, CCR7, CTNNA3, PARVG, OR6C3, FCER1A, MSLN, DSC1, TRPV6, LIMS2, DOC2A, ALDH3A1, MUSTN1, ACSM4, LRMDA, OR52M1, DNAJB8, C14orf180, OR5L1, HLX, TRPC7, RNF112, WNT11, CD200R1L, DNHD1, VTN, OTOL1, IL22RA2, ARHGEF2, FAM124B, FCN3, CDH16, MYH8, PPP1R14D, DLEU7, CALB1, OR51E2, TEX15, ANXA13, GC, MUC16, FBXW10B, TAAR5, BHMT, SCOC, OR51A7, C11orf96, SLC16A3, SPAM1, CRYBB1, DNAJC15, MACC1, DEFB129, FXN, OR4D6, AMZ1, OR52J3, HOXB3, SCN5A, PRKCB, PAX9, OR5A2, GATA2, IFNL4, RMDN2, RFLNA, UGT2B15, GP1BB, KRTAP19-1, OR2A2, AJAP1, GABRB3, OR5W2, OR51D1, IGLL1, GPR62, MYH7, CPO, H4C11, DSG4, LMOD2, TNFRSF18, KRTAP20-2, RAMP1, PRXL2A, MYL10, CARD18, EXOC7, SLC41A3, CIMIP2B, DEFB110, INHBA, GATA4, APLNR, GJB5, MMP26, TESPA1, DYNC2H1, RAX2, OR2T10, SULT1C4, CYB5R2, WNT6, KRTAP3-1, OR8H2, AADACL4, VSIG10L, PEX2, TPRG1, PYCR1, OR7A5, APOL1, RHOQ, MS4A10, ZP1, C1QTNF8, NMNAT3, SMPD4, HOXA2, KRTAP2-3, SPINK14, SFTPA1, KRTAP20-1, OR10P1, CYP4B1, ARHGAP42, PLAAT2, CLK4, OR5T1, CNTN4, CD28, VWA5B1, RBPJL, MMP7, KANK2, CSF3R, ARHGAP25, SH2D4B, POU2AF2, TMEM204, PRR33, SOFU1, CLIC3, SERP2, CD244, SHISAL1, SRBD1, CLEC14A, IP6K3, KRTAP8-1, BCL2L11, GSTA1, OR6N2, MEOX1, AVPR1A, NANOGNB, OVCH2, TRIM77, DAPL1, IL17B, UGT1A6, FOXL2NB, NLRX1, NPPA, GRIK2, TMPRSS13, IL37, CCR2, FHL2, CFAP107, OR2L3, ST6GALNAC1, DMP1, BBOX1, TOM1, PIK3CG, PAH, OR4C16, OTOS, GARIN6, CYP4F11, SHROOM1, PPP1R37, PRSS16, OXT, SLC44A5, FTMT, GFAP, MIER3, PI15, ADGRL3, TINAGL1, CBFA2T3, MRPL23, DIO2, S100A9, TPTE2, TRIM29, XIRP1, OR6K6, A2M, YJEFN3, AZIN1, ADGRD1, OR9G4, RIN2, EMP3, THPO, OR2M2, ATG9B, ASPN, SPINK5, PLSCR5, GIMAP4, BAAT, DOK2, IRAG1, AQP8, PLXNB2, H4C12, IFNK, LAMC2, P2RY14, FIBIN, TCF23, GASK1B, PRM3, CST5, DAOA, OR10V1, KRTAP24-1, KRTAP5-3, MYH4, OR10J5, ENG, RFX8, CCRL2, TNNT3, NAALADL2, SEMA5B, ZMYND8, OR1G1, ANKRD66, HSD17B3, TMEM140, ARHGDIB, SPON2, UCN3, OR51G1, USH2A, LY75-CD302, LEFTY1, ANO7, ECRG4, KRTAP10-5, IGF1, ZFTA, ASCL4, OCM, OR6N1, OR1J4, TMEM252, SHISA6, OLR1, OR3A2, FCAMR, OR10W1, OR9A4, CYP4F3, SUSD2, UGT1A4, GRB7, MUC19, PIEZO2, ABCG2, SIGLEC14, OR51T1, TAS2R38, OR8D2, TM4SF19, TRIM49D1, TRIM63, CCR9, OR2AT4, NHERF2, DPP6, MYL9, DCT, CXCR6, KLHL31, SDR42E1, NEK10, FERD3L, KCNJ9, DEF8, GCSAML, C1QTNF7, TNFSF15, ACR, TEX26, FHL5, TSPAN3, OR4S2, NRG2, PLEKHG7, ASZ1, THEMIS, GALNT8, OR13C4, LCE3E, ABI3, ATG16L1, RFTN2, OR5A1, PLIN4, CD82, CCDC190, TTC22, S100A16, GIMAP5, OC90, TMPRSS11E, TMEM239, SLC26A3, ERN1, OR8K3, HBD, KCNIP2, LINGO2, OR52L1, SLC6A18, KRT15, PCYOX1, NEFM, BSPRY, SOX5, KRTAP10-3, HOXD10, PI4K2A, OR10G3, KLK5, LHFPL7, SPRR2G, P2RX2, RNF207, IGF2, TRIM48, HAPLN2, EDAR, ZSCAN4, LCN1, SORBS2, ETS1, H3-3B, SCML4, TAS2R1, MS4A6A, ACSL1, SUN3, OR5H1, KCNK18, DCD, SCN10A, TAC3, STAT5A, SEZ6L2, PROK1, FSD2, HOXD12, SERPINF1, CIMIP4, GIMAP1, CRYGN, PASD1, OR5J2, PRM2, PADI6, HTR3B, HBG1, EQTN, LGALS14, IL1B, AKNA, KRTAP10-9, ASCL2, PKHD1, PCARE, OR10X1, TAS2R16, COL9A1, ACTC1, DPPA4, OPRPN, KRT71, LRP4, RGS18, RYR2, NRN1, MS4A12, HOGA1, KRT38, HGF, CSN3, TRMT9B, GZMM, OR2T34, SLC13A1, FGD5, SORCS1, DLEC1, OR2G3, RNASE7, C4orf50, ZNF587, STRA6, KRTAP7-1, PGBDF, SPRY4, SDR16C5, HOXB6, KCTD4, TRIM49B, STX3, SLC43A3, FGFBP2, ZNF703, OR13F1, OR2T27, FAM107B, ALDOB, SAMSN1, PLA2G4F, CBY2, LYLDT1, GIMAP8, ADGRF4, KRTAP9-2, OR8G1, NSRP1, ODF4, HEPHL1, ERMN, INSL3, TBX18, GRAP2, RASAL3, LRRFIP2, SLC26A8, DRGX, NR2F2, TMC6, RTP2, OR6B1, FLRT1, APOL5, SLC51B, OR2B2, ZC3H12D, MS4A2, TTC39C, GPR22, OCIAD2, OR2T2, BRDT, BLNK, ABCG1, DEFB126, KRTAP22-1, ESRRG, VTCN1, CTXN1, HEYL, CLEC4M, PAK6, CHRD, CRYGB, RHOH, CFC1B, PYGO1, MROH2B, OR56B4, ITLN1, TMEM100, MFSD6L, P4HA3, FUT4, H3C11, MRGPRD, OR5H15, CHKB, MIA2, PYROXD2, OR2AK2, HYAL2, BATF2, NUTM2G, UGT3A1, CIDEC, ASIC5, PPFIBP2, GRM2, ASB5, KLRK1, MNMIP1, TENM2, AMBN, IL36R, PROB1, JAKMIP2, GPAM, TFR2, TAS2R39, OR4M2, NCKAP5, IFNL1, OR5M3, ADRA1D, ZNF574, ARPP21, FXYD1, FCN1, SLC25A37, EN1, CMA1, HTRA4, KRTAP17-1, TMEM26, CD200R1, FOXL2, GABRD, CDCP2, JCAD, CNGB3, MRGPRF, TBX15, PITX2, SYT9, QPCT, NPSR1, CALML3, FBLIM1, FAM229A, ITGAX, KLB, GKN2, MYOC, FCRL2, CYP3A7, ZNF385A, OR2T6, WSB2, TMCO5A, ZNF532, UBD, HAND2, CRISP3, HOXA11, OR1A2, NMS, LPIN1, VPREB1, SCP2D1, AKR1C8, OR4A15, KCNA10, C10orf105, OR2C3, CYP2A7, WFDC6, OR2B6, PHACTR1, ZC2HC1B, DEFB132, SPATA16, SPATA46, GREP1, ENPP2, MUC7, ZNF3, OR10G4, CLIC5, GPSM1, OR51F1, RHAG, KDM6B, PLA2G4D, PRSS1, BTNL2, IGSF23, OR5AS1, P2RX7, OR4C12, CALHM5, HAVCR1, ADAM29, KRTAP2-1, GFRA4, SLC22A11, MS4A7, GSTA2, SLC22A9, GPER1, NOX4, ETFBKMT, HSD17B2, DNAJC6, C6, MUC3A, OR51E1, DUS1L, PGLYRP3, TGM1, NRG3, RACGAP1, ANO8, CARD6, DEFB108B, CCR6, DCDC2C, ZNF676, MGP, CKMT2, SLC25A23, GJB4, ADGRF1, KLK6, VAX2, OR10J1, DEF6, CPB2, CEP128, LECT2, KRTAP13-3, DAB2IP, BCL9, PIWIL4, ACY3, SLC16A5, MLST8, PGK2, DERL3, TAAR6, FNDC9, IL36RN, HOXB2, CD247, TXNDC8, FBLN7, CTXN3, RPE65, GREB1, FSCB, SMC6, P4HA2, TAS2R7, CLEC12A, CHI3L1, TMEM125, FIRRM, SLAMF6, CXCR1, POTEG, OR5T3, FGL1, KRTAP5-5, MS4A4A, DNTT, PRG2, LGALS3BP, OR11H6, CCL16, KLF6, MICU3, EPHB6, HOXD11, ENTPD1, BIRC7, RIT2, OR4A47, OR5K2, SPRR1B, JDP2, TMEM202, G6PC2, OR52K1, PAPPA2, ZBED2, CD180, OR8J3, PNOC, DYRK2, ENTREP1, NOL12, CD300LG, PCDHGB3, SYT16, MINAR2, C20orf204, TRPV5, SNX18, TSACC, ZNF366, OR2T33, IGFL4, ADORA1, ANKRD45, MS4A14, AFAP1L2, TBX5, CD177, GNGT2, CYP2F1, IMPG1, ADGRF5, SLC28A1, OR52K2, CBLN1, PLEKHS1, RSPH10B2, MRGPRG, OR9A2, OR10T2, LAG3, MYCBPAP, KRTAP21-1, AKAP12, TOM1L1, TEAD3, HAO1, GGT1, OR10G2, CSF3, KRTAP5-1, DSG1, CYP2E1, IFNL2, UBE2D2, PLCL2, SMIM22, IQCF5, CC2D2B, KRT9, RIPK3, ARHGEF38, SPDEF, RHOBTB2, KCNE3, TCN1, UNC13D, IL24, UGT1A1, AMOTL2, TNP2, OR2M5, SERPINB2, RGR, MYH13, CRACD, RAB3IL1, DMRT2, OR9G1, OR8K5, CFAP44, SLC11A1, HTR1D, REG1B, TRIM51, REC8, LTBR, MKNK2, TMEM178B, NXNL1, JRK, KEL, RBP1, TWIST2, CYP11B2, RARA, OR2W3, HJV, SPATS1, CNKSR1, SPACA6, SPATA19, SPINK7, OR5M11, SPARCL1, LYPD1, OR10AG1, ISYNA1, EIF4E3, CPN1, PCK1, IAH1, LGALS13, RDH16, FCRL4, PZP, C7, TREML4, KRT85, EVA1B, EDN1, DEFB118, SCG5, HOXA10, APOB, USP44, ARHGDIG, TMC3, QPRT, REG3A, OR8S1, OR2W1, NYAP2, SMTN, ASB17, EPS15L1, KRTAP12-4, PROP1, CD1C, OR4D2, TMEM212, TULP4, CSDC2, OLFM4, CNTNAP5, RSPH10B, CDA, TTLL11, MS4A6E, LY86, OR51S1, KRT4, TANK, ACSBG2, NOS3, HTR2B, TMC2, OR2M3, KRTAP13-4, KLHL30, FOXS1, OR13C8, SYNC, TCF21, ALDH3B2, SCN11A, GZMH, KRTDAP, GP5, MTUS2, SCUBE2, STAB2, RASSF9, IL33R, MT1H, SELP, TAS2R8, IL20, LY9, SIX1, NR1H4, OR11H12, MARCHF10, SLC52A3, SLC24A2, MS4A3, FBXW10, KRTAP25-1, GABBR1, CYP2A13, MMP20, KRTAP20-3, PTGDS, CDH26, GALNT6, KRTAP10-1, KRTAP6-2, CHRNB1, IL38, FETUB, CD86, RUMY4, TTC36, SCN3B, OR9Q2, PCDH20, TOR4A, MAB21L1, SOST, FAM221B, PXYLP1, ACSM1, CFC1, ST6GALNAC3, CDH10, COLQ, TP53I13, RBP2, GREM1, ZNF556, NDRG1, H1-7, CYP2C18, DKK3, SLC2A14, EHBP1, CYP2C9, TLR4, OBSL1, FCN2, PIK3AP1, A4GNT, GPR37, TCIM, OR51A2, CNTFR, TRIML2, CLEC7A, PERM1, IZUMO1R, GK2, PPT2, OR13C3, GLIS1, SLC5A10, OR10AC1, PSG3, TCL1A, ITIH2, GRXCR1, EDNRA, TMEM156, SMIM35, GBP4, SLC25A18, ASPDH, MT1HL1, GOT1L1, MATN4, PGA5, BCAN, LDB3, IRX1, TDO2, SPINK13, GH1, MMP12, CMKLR2, TRIM64B, OPRM1, CD84, MLN, ABCB11, ACP3, CMTM2, RDH8, OR4D11, MNDA, GSTA5, TBX3, GPR183, OR2M4, NPS, OR6P1, PNLIPRP3, AGR3, PAX1, LYZL6, KRTAP21-2, OR10Z1, CD300A, THOC5, OR7C1, GJC2, S1PR3, OOSP2, GABRR3, LY75, C1QTNF4, OCM2, TNFSF10, OR5L2, OR4C15, PTPRH, GPR75, TECRL, IL1R2, SLC30A8, PARP12, KLK4, GGT5, INF2, IFITM1, DCSTAMP, SLC12A4, PTMS, JPH4, DEFB131A, SLC10A2, LY96, SPTA1, ALPK2, FGA, SH3TC2, KLHDC8A, EPGN, APOD, CEACAM8, BMP10, HOMEZ, SH3RF1, OR51L1, OR7A17
Column: mmc2.xlsx-common_MnSCvshADF_MnSCvsBMMSC-symbol

Paper: PMC7394916 (part 1 of 3)
